Gene lists read by software from the paper's tables and supplementary files (Rummagene). Names were converted to human gene symbols, whatever the organism studied; row order is not kept.

Genes (616): AAK1 AARS1 ABCC1 ABCG2 ABL2 ACKR3 ACSL4 ACTN4 ACVR1 ADAMTSL4 ADM AFP AHR AIMP1 AKAP12 AKT1S1 ALDH1A1 ALDH1A2 ALDOA ANKRD1 ANLN ANP32A ANXA1 ANXA7 AP2A2 APBB2 APEX1 APOE APPL1 ARNT2 ASAH2 ATF3 ATF5 ATG12 ATG5 ATM ATN1 ATP1A1 ATP7A ATXN2 AURKA AXL BABAM2 BAG3 BANF1 BCAR1 BCL3 BCLAF1 BDNF BECN1 BGN BHLHE40 BID BIRC3 BIRC5 BLM BNIP2 BNIP3 BPTF BRAF BRCA1 BRD2 BTG1 BTG2 BUB1 BUB1B C1QBP C3 CACNA1A CACNA1C CASP12 CASP2 CASP3 CASP6 CASP7 CASP9 CAST CAT CAV1 CBX5 CCAR1 CCL13 CCL5 CCN1 CCN2 CCN4 CCNA2 CCNB1 CCND1 CCND3 CCNG1 CD14 CD24 CD274 CD2AP CD44 CD47 CD80 CD9 CDC20 CDC25B CDC25C CDC37 CDC42EP3 CDC45 CDC6 CDCA2 CDH2 CDK11A CDK4 CDK8 CDKN1A CDKN1B CDKN2A CDKN2C CEBPB CEBPD CENPF CFLAR CHEK1 CKAP2 CLCF1 CLU CNN2 CNP CNTF COP1 COPS5 CR1 CREB3L1 CRK CRYAB CSF1 CSF2 CSNK2A1 CST3 CTCF CTCFL CTNNA1 CTSB CTSD CTTN CUL3 CUL5 CX3CL1 CXCL12 CXCL2 CYB5A CYB5R3 CYBA CYLD DAB2 DAP DAXX DCN DDIT3 DDIT4 DDR1 DDX5 DHCR24 DKK3 DLC1 DLX2 DNAJC15 DNM1L DTYMK DUSP14 DUSP22 DUSP4 DUSP6 DUT E2F1 EDA2R EEF1D EGR1 EHD4 EIF2AK2 EIF4E EIF5A ELAVL1 EMILIN2 EMP1 EMP3 ENO1 EPHA2 EPHX1 ERCC3 ERCC5 ESPL1 ETS1 ETS2 EWSR1 EXOC2 EZR F2R F3 FAS FASN FBL FBN1 FDFT1 FEN1 FGF7 FGFR1 FHL2 FKBP1B FLT3LG FN1 FOS FOSL1 FOXM1 FOXO1 FOXP1 FST FSTL1 FTH1 FUBP1 FUS FXN FXR1 FYN G2E3 G6PD GABPA GADD45A GAS1 GATAD2A GDF15 GDNF GFRA1 GHR GJA1 GLIPR1 GLRX GNA12 GNA13 GNPNAT1 GPI GPX1 GRN GSK3B GSN GSPT1 GSTM1 GSTM5 H1-2 HBEGF HELLS HIP1 HIPK1 HK1 HK2 HMGA1 HMGA2 HMGN1 HMMR HMOX1 HNRNPA1 HOXA7 HSH2D HSP90AA1 HSP90AB1 HSPA1B HSPA5 HSPB1 HSPB8 HTATIP2 HUWE1 ID1 ID2 IER3 IFI16 IFIH1 IFNAR2 IGFBP4 IGFBP5 IGFBP7 IKBIP IKBKG IL15 IL15RA IL18 IL33R IL6 INHBA INPP1 IRF8 IRS1 ITGA5 ITGB5 ITM2B ITPR3 JMJD6 JUN KAT2B KAT5 KIF1B KITLG KLF10 KLF4 KLF6 LAMP2 LCN2 LDLR LGALS3 LGALS3BP LGALS8 LIF LIMS1 LMNA LPAR1 LRIG1 LTBR LUC7L3 MAOA MAP2K3 MAP3K12 MAP3K4 MAP3K7 MAPK3 MAPK8 MAPKAP1 MAX MCF2L MCL1 MCM2 MDM2 MECOM MED1 MEF2A MET MFGE8 MGP MGST1 MMP2 MMP3 MPG MT1E MT1F MTMR6 MTPN MX1 MYC MYO6 NAMPT NCAM1 NCAPG2 NDRG1 NDST1 NDUFAF4 NDUFV2 NEDD9 NEK2 NEK6 NFAT5 NFIL3 NFKB1 NFKB2 NFKBIA NFKBIZ NGF NME1 NOD1 NOTCH2 NQO1 NQO2 NR2F1 NR3C1 NR4A1 NRF1 NRP1 NT5C3A NTRK3 NUAK2 NUPR1 OAS1 OAS3 ODC1 OSGIN1 P2RX4 P2RX7 PA2G4 PAFAH1B1 PAK1 PAK3 PALLD PARK7 PARVA PARVB PAWR PCNA PDCD2 PDGFRA PDGFRB PEA15 PHLDA1 PIK3CA PIK3R2 PITPNA PKN2 PLAC8 PLAT PLAUR PLD1 PLD2 PLEKHF1 PLK1 PLK3 PLSCR1 PLSCR3 PMEPA1 PML PNKP PNPT1 POLK PPID PPM1A PPM1F PPP1R13L PPP1R15A PPP2R2A PRDX5 PRKAR2B PRKCA PRKD1 PRMT2 PRPF19 PRR13 PSENEN PSIP1 PSMG2 PTGR1 PTGS1 PTGS2 PTMA PTPN1 PTPRA PTPRE PTPRG PTRH2 PTTG1 PXN QKI RABGGTB RAD18 RAD21 RAD54L RALB RARG RASA1 RASSF1 RASSF5 RB1 RBBP4 RBBP6 RBL1 RBP1 RCAN2 RECK RFC1 RFK RGS3 RIGI RIPK1 RIPK2 RNF34 ROCK1 RPS3 RPS3A RPS6KB1 RRAS RRAS2 RRM2B RTN4 S100A1 S100A10 S100A4 S100A6 S1PR1 S1PR2 S1PR3 SAT1 SCARB1 SDC1 SDC4 SEMA3A SENP1 SERBP1 SERPINE1 SERPINE2 SERPINF1 SFRP1 SFRP2 SGK1 SGMS2 SGPL1 SH3BP5 SH3GLB1 SH3KBP1 SHISA5 SHPRH SIRT7 SKIL SLC25A24 SLC2A1 SLC7A11 SLK SMN1 SMNDC1 SNRPE SOCS3 SOD2 SOD3 SORBS2 SOX4 SP1 SPP1 SRGN SRSF5 STAT1 STAT5A STAT6 STING1 STK24 STMN1 STX8 SULF1 TACC3 TADA3 TAX1BP1 TCF12 TCF4 TCF7 TERF1 TFAP2A TGFB1 TGFB1I1 TGFB2 TGFBR2 TGFBR3 THBS1 THBS2 TIAL1 TIMP1 TIMP2 TIMP3 TLE5 TLR1 TLR3 TLR4 TMSB10 TMSB4X TNC TNFAIP3 TNFAIP8 TNFRSF12A TNFRSF19 TNFRSF1A TNKS2 TNS2 TOP1 TOP2A TOPBP1 TOPORS TP53 TP53BP2 TP53INP1 TPD52L1 TPM1 TPP1 TRAF3IP2 TRAF7 TRIAP1 TRIB2 TRIB3 TRIM27 TSC2 TSLP TSPO TTK TXN TXNDC17 TXNIP UBA7 UBE2C UBR4 UNG UTP11 UXT VCAM1 VCAN VCL VDR VHL VOPP1 WEE1 WFS1 WRN WTAP WWOX XAF1 XBP1 XDH XPA XRCC2 XRCC4 XRCC6 YARS1 YWHAE YY1 ZFP36 ZFP36L2 ZMAT3 ZNF148 ZNF622 ZYX
Column: IJOL2010-523976.nxml--Unnamed_0
Caption: genes, which had a direct upstream or downstream relationship with p53, is shown in **Table 2**  Differential expression of apoptosis-related genes which have direct upstream or downstream relationship with p53 in each treatment group [irradiation (Gy), cisplatin (CDDP), or combination of both (Gy + CDDP)] when compared to nontreated control cells at 3 h, 24 h, and 72 h after treatmentSymbolKLF6CCND1CTCFIRS1ATF3AURKABIDCCNB1CEBPBDDR1ETS1FHL2HBEGFHIPK1HSPB1MAPK3MCL1MYCNR4A1OSGIN1PLK1PMEPA1PPP1R13LTHBS1THBS2YY1APEX1BHLHE40BRES100A4SERPINE1SPP1WWOXSLC2A1BTG1CAV1TIMP3ATP1A1CDK4CDKN2ACDKN2CGSTM5ID2TFAP2ALGALS3LIFMAP2K3MMP2MYO6NFKB1PLAURPRKCAPTGS1SAT1SERPINE2SOD2TADA3LTOPBP1TSC2VDRFEN1GADD45AJUNMCM2NDRG1STAT1PPP2R2ATP53BP2FUBP1GSK3BHMGB1L1HSPA5PARK7PCNAPPP1R15ASMN1SP1STMN1XRCC6DAXXMX1PMLE2F1IFI16CDC6CHEK1COPS5DDIT3DUTELAVL1HOXA7HUWE1KAT5MAPK8NME1RBBP6TP53VCAN

Genes (121): AFP AHR AKAP12 ANXA1 AP2A2 ATM AURKA BCL3 BHLHE40 BID BIRC5 BLM BRCA1 BTG2 BUB1 BUB1B CASP3 CASP6 CAT CAV1 CCAR1 CCNA2 CCNB1 CCND1 CCND3 CCNG1 CDC20 CDC25C CDK8 CDKN1A CENPF CFLAR CKAP2 CLU COP1 CRYAB CSF2 CTSD CX3CL1 DDIT4 DDR1 DDX5 DHCR24 EGR1 EIF2AK2 EPHA2 ERCC3 ERCC5 ETS1 EZR FAS FASN FHL2 FOS FOSL1 FOXM1 FUBP1 GDF15 GLIPR1 GPI GSTM1 HK2 HMMR HSP90AA1 HSP90AB1 HSPB1 ID1 IER3 IFI16 IL6 INHBA IRS1 KAT2B KLF4 KLF6 MDM2 MED1 MET MMP3 NEK2 NFKB2 NFKBIA NQO1 NQO2 NR3C1 NUPR1 PHLDA1 PLK1 PLK3 PTGS2 PTPRA PTTG1 RAD54L RB1 RFC1 RRM2B S100A1 S100A4 S100A6 SERPINE1 SGK1 SHISA5 SPP1 TACC3 TGFB2 THBS1 TIMP3 TMSB4X TOP1 TOP2A TOPBP1 TOPORS TP53INP1 TTK TXN UBE2C WRN YY1 ZMAT3 ZNF148 ZYX
Column: IJOL2010-523976.nxml--3_hours

Genes (98): APEX1 ATF3 ATP1A1 AURKA BABAM2 BHLHE40 BID BTG1 CAV1 CCNB1 CCND1 CDC6 CDK4 CDKN2A CDKN2C CEBPB CHEK1 COPS5 CTCF CTCFL DAXX DDIT3 DDR1 DUT E2F1 ELAVL1 ETS1 FEN1 FHL2 FUBP1 GADD45A GSK3B GSTM5 HBEGF HIPK1 HOXA7 HSPA5 HSPB1 HUWE1 ID2 IFI16 IRS1 JUN KAT5 KLF6 LGALS3 LIF MAP2K3 MAPK3 MAPK8 MCL1 MCM2 MMP2 MX1 MYC MYO6 NDRG1 NFKB1 NME1 NR4A1 OSGIN1 PARK7 PCNA PLAUR PLK1 PMEPA1 PML PPP1R13L PPP1R15A PPP2R2A PRKCA PTGS1 RBBP6 S100A4 SAT1 SERPINE1 SERPINE2 SLC2A1 SMN1 SOD2 SP1 SPP1 STAT1 STMN1 TADA3 TFAP2A THBS1 THBS2 TIMP3 TOPBP1 TP53 TP53BP2 TSC2 VCAN VDR WWOX XRCC6 YY1
Column: IJOL2010-523976.nxml--Unnamed_4

Paper: PMC2995915
